Paper: PMC10664352
Source: Rummagene, which extracts columns of genes from supplementary tables. Genes are given as human symbols even where the study used another organism, and not in the table's order.

Column: 13567_2023_1240_MOESM2_ESM.docx-0-Gene_name
Caption: Immune-related target genes that scored above 80 were selected for further analysis (Additional file **2**)  Additional file 2. List of immune-related target genes scoring over 80 in the miRDB
Genes (27): FBN1, INHBB, EDA, ARL8B, CYTH3, PIK3CD, RPS6KA6, TAB3, CLIP1, NRAS, DYNLL2, ZMAT3, SKP1, IFNG, LTBP1, KPNA5, TBL1XR1, TGFB2, SOS2, SEH1L, DUSP7, ROCK1, ATM, PTEN, PPP1CB, KIT, MAPK11
